Paper: PMC10158022
Source: Rummagene, which extracts columns of genes from supplementary tables. Genes are given as human symbols even where the study used another organism, and not in the table's order.

Column: ijbsv19p2067s1.pdf-0-CPT1C
Caption: Supplementary figures and tables  Click here for additional data file
Genes (7): PDP1, PDHB, ME1, PDHX, PDHA1, PDK1, PC
